Paper: PMC7017446
Source: Rummagene, which extracts columns of genes from supplementary tables. Genes are given as human symbols even where the study used another organism, and not in the table's order.

Column: 12881_2020_Article_969.nxml--Disorder_Haplotype
Caption: 95% CI = 5.17–24.49, PEXG (P = 0.006, OR = 7.54, 95% CI = 6.62–**3**)  Logistic multivariate regression analysis of the association between IL-10 promoter polymorphisms and risk of PEX/PEXG/POAG disordersPEXGCCACCGTAATAGCAPEXGPOAG
Genes (5): ATM, GCA, GUCY2C, ITGA2B, PHEX
